Paper: PMC8467878
Gene lists read by software from the paper's tables and supplementary files (Rummagene). Names were converted to human gene symbols, whatever the organism studied; row order is not kept.

Column: nanomaterials-11-02384.nxml--Gene
Caption: SWATH-MS was also used to identify subtype-specific proteins (see Figure 4 and **Table 2**)  Specific differentially expressed proteins detected in NMIBC patients (subtypes T1 and Ta) relative to the control group after the analysis of the PC coated AgNPs (9.73 ± 1.70 nm) by SWATH-MS. The fold change ratio was calculated as the ratio of the geometric mean of the samples, corresponding to the calculation of the normal arithmetic ratio of the logarithmic transformation and inverse transformation regionsAPOHC4AAPOFCFBC4BC8GFCN2APOEAPOA4HABP2PPBPSERPINF1C5PROCF10APOA2FGAC7VTNC9GCC6C8BHBA1LGALS3BPITIH1CFIIGLV3-27HBBSERPINA3C4BPAA1BGSERPINA1CPIGHV3-35CFHPROS1SERPINF2
Genes (36): C7 GC C4A APOF HBA1 SERPINF2 C4B C8G APOA4 VTN PPBP HBB F10 APOA2 CFH FCN2 SERPINF1 PROC HABP2 C8B PROS1 APOH ITIH1 C4BPA APOE C6 C5 SERPINA1 LGALS3BP A1BG FGA C9 SERPINA3 CP CFI CFB
